Paper: PMC4969196
Gene lists read by software from the paper's tables and supplementary files (Rummagene). Names were converted to human gene symbols, whatever the organism studied; row order is not kept.

Column: v1.xml-Table_I-EAAT_Nomenclature
Genes (5): SLC1A1 SLC1A2 SLC1A3 SLC1A6 SLC1A7

Column: v1.xml-Table_I-Gene_Name
Genes (5): SLC1A1 SLC1A2 SLC1A3 SLC1A7 SLC2A6
